Source: Rummagene, which extracts columns of genes from supplementary tables. Genes are given as human symbols even where the study used another organism, and not in the table's order.

Genes (295): INSM1, KIF11, KISS1R, MGRN1, SULT4A1, GDI1, MUC6, APP, RTL8B, PLPPR3, TAB3, SLC25A42, DTX1, RABL6, C17orf107, RPA1, CHUK, KCNH6, TVP23A, TFE3, IPO7, ZNF530, CHRM5, MATK, BOLA2, DENND5B, ZNF174, CYB561, R3HDM4, SLC8A2, MBD2, NAPG, CALM3, CORO1C, CD99L2, OGFOD1, RBM20, PARPBP, GRIK4, PTER, VSTM2L, KLK5, SCN4A, KDM2B, POMT1, LZTS3, PRMT1, DDX24, ARMCX5, ALDH1A2, DRG2, SYNJ1, ZNF69, SYT15, PDK2, TPM1, SPTBN4, NOTUM, RAB37, ELMOD1, CBLN4, CHAF1B, GPR158, INSYN1, ITPKA, ZNF574, SMG8, CYP1A1, TOM1, KCTD2, PCDH19, CREBL2, NKX1-2, VPS35, BTBD10, CDC6, PDGFD, CST6, DACH1, PHF20, ENOX1, BAHD1, CD226, HS6ST3, FAM163B, ZNF582, CDKN1B, LIN7A, XK, COPS2, CNTN5, CPEB1, PPP1R3F, CA7, RAI1, FBXO27, PUS1, ZNF331, DPY19L2, CBX8, PSMD12, DLK1, RAB3A, ABCB9, PAK1, HES7, UNKL, ITIH2, TSPAN7, TSC22D3, HS3ST4, RETREG3, CPLX3, CIT, MLLT1, ST8SIA2, ARHGAP20, RNF128, PSPN, CCKBR, ASIC1, OTUD5, PIP5K1C, GDE1, PVALEF, ZNF839, CLCN5, RTN3, WSB2, ACSL4, ZDHHC13, BBC3, TANGO2, PLPPR1, PPFIA2, SEC14L4, TTLL12, HUNK, SAMM50, SLC47A1, RAB18, ATP6V0C, ELAC2, RPUSD4, GRIPAP1, KCTD13, ZP1, LRRC57, TDRD9, ZNF597, MPND, CRK, HIF1AN, LASP1, SREBF2, FMNL1, ADSL, ELOVL3, ATP1A3, GNRH2, CACNG1, TTC9, NUTM2E, PITPNM1, RNF26, GAREM1, PPP1R1A, HCN2, PPM1E, GRIN2B, PLCXD1, IDH3A, GSG1L, ASPHD2, SBNO1, RASGRP2, DOC2A, TM7SF3, SKOR1, ZNF875, FTO, CCDC106, RAD51, VAT1L, EIF1AX, ADAD2, ARMCX1, GNB3, KRTAP5-9, TRMT2B, PCCA, ASMTL, TEF, EEF2K, UBE2Z, SMARCD1, USP7, EIF1AD, SELENOV, C19orf12, ATP9A, TUBGCP4, GALR3, EIF4G2, KLC2, FMN1, FSCN2, PTPRS, BUB1B, GAL3ST3, ZBTB25, TNFSF9, ACTR1A, FZR1, ESCO1, POLRMT, GCAT, PI4KA, ATXN7L3, ESRRB, HLCS, PRPF40B, B9D2, TUBA1B, KCNJ4, DEGS2, SLC43A2, FARSA, CACNA1G, ZNF324, LCTL, CLDN6, LENG9, KCNH3, NKRF, NPIPA7, LDAF1, ZSWIM9, USP5, PRKCG, AMN1, CDH24, SERGEF, ZNF208, SOCS7, AP2B1, WIPF2, OR2C1, WNT5B, GPHN, SGCG, JPH3, TOX3, FAM174B, RBBP9, TTC36, THRSP, PLA2G15, GABARAPL1, TMX4, DCUN1D2, CNNM1, PSMD7, GOLGA8H, NR4A1, TMEM229B, ZKSCAN2, PDPK1, TNFRSF13C, PITPNM3, SLC6A15, OCEL1, GABPB1, NUDT10, CATSPERG, DLGAP4, NPTXR, MAP1S, CABYR, RAB3D, PHLPP2, ABRAXAS2, TM9SF2, TBC1D30, STARD5, UNC119, NXPH3, NIN, ZNF714, DBP, CD27, TBC1D22A, FBXO34, CTR9, ALG1
Column: elife-70779-fig8-data2.xlsx-Raw_enrichment_results-Unnamed_516
Caption: of the adjusted p-value of each term. See also Figure 8—source data 1 and **Figure 8—source data 2**  Enrichment results of the genes in the consensus module (colored ‘turquoise’)

Genes (293): ZFP3, TAFA5, PRPF19, HAPSTR1, POLRMT, VAMP2, AKAP5, KPNA2, CSNK1G1, ULK3, ZNF681, SEMA6B, ACSL4, NALCN, AMN1, FGF22, AQP11, GP6, GRIA4, CDYL2, DOC2A, KCNN1, PDPK1, GABRQ, PPFIA2, AJM1, MYADM, LRFN1, NUDT10, PDZD7, MAGED4B, EIF4G2, CA11, CLCN7, PARVB, BICDL1, PLXDC1, MAP4K2, ADAT1, SLC39A6, BICD1, BAAT, SLC35D4, DUS1L, CRYM, LRRC28, ALG8, SRPRA, PRPH, TTI1, GALK2, LRRC37A3, DYRK1A, SLC35F4, G6PD, HAP1, ASPG, ACE, CST6, DNAJA4, LANCL3, FAM174B, MYO15A, ATRN, NELL1, ZNF213, SHROOM2, CELF2, KLK10, SERP2, PIP5K1C, ARMCX1, MANSC1, SNAP29, HS3ST4, MPP7, TMEM143, ATP1A3, MPPED1, TRAF3, GALR3, PTPN20, RAPGEF1, CWF19L1, MEX3B, GDPD1, CSDC2, RNF121, NAPA, CBX6, PPP1R3E, ZFTA, SEPTIN6, CCDC120, PPP4R4, SFTPD, CTR9, CFAP61, RTN4RL1, GLCE, FBXL14, USP27X, TRPC5, CALR, ESYT1, GBF1, SMIM45, RAE1, PLPPR2, PSMD12, FAM234B, SLC25A41, SLC7A6, ZNF134, CDC6, POLR3E, PHOSPHO1, TUBG1, MCOLN1, SBK1, CCDC47, DBH, BBIP1, TLCD3B, TAOK3, ZFP64, XPOT, RACGAP1, SYNDIG1, IFNAR1, WFDC1, ZNF540, SPOP, POLE, TBCEL, ZNF208, TFE3, SLC6A15, STS, KISS1R, LPCAT4, PTCHD1, OTUD7A, SLC35E4, TMEM35A, DLGAP4, RASD2, EPOP, PGBDF, ZNF41, COX10, TP53BP1, ALDOC, MAP3K14, CA10, ZNF174, IRF2BPL, AP3B2, RILP, SIK2, EGLN2, GOT1, AZU1, GALNT18, PNPLA5, SVOP, NPIPA9, WDR7, ZG16B, LYSMD4, OXGR1, BICDL2, NUDT11, EXOC6, ARCN1, NUP93, FADS6, WIF1, ADAMTS5, ACY3, MZT1, TRIM37, CCDC32, ABHD12B, GCHFR, SMARCD1, ABAT, NDRG3, ZNF597, SULT1A4, PITPNM2, RTTN, NT5DC3, BAIAP2L2, ZNF821, CCNE1, RYR1, DDX54, CPT1C, SEPTIN3, CACNG7, DEDD2, SLC12A6, GPR19, CCDC188, PRPF40B, FAM171A2, LDHC, ZNG1E, USP5, RORA, EPN1, DMXL2, GRIN2D, LETMD1, ARG2, CPLX3, STRN4, SFXN2, KREMEN1, GAL3ST3, SLN, USP2, CBX4, EIF2S1, HSP90AA1, GAS6, SF3B2, GNAO1, ABRAXAS2, MAP3K9, HAUS2, WARS1, IFT38, ZC3H7B, APBB1, TOLLIP, JOSD1, ARMCX2, GLYR1, ENO2, GPRASP1, RTL8C, ARMC7, CNIH2, RMC1, C1QL3, ZNF878, LZTS3, ZNF667, RMI2, KIAA0753, GNAL, MMP21, SIM2, KITLG, AKAP10, SAMD14, ARHGDIA, EID2B, GID4, VAMP1, NRSN2, NMRK2, CHAMP1, CPAP, COPB1, RHOF, DDX55, LTK, TAF4B, ABHD8, PLCB1, TINCR, RRAD, H4C16, MEIS3, ORC6, KRT81, ZFR2, AAGAB, MED21, GAD2, BORCS8, POLR2E, PCCA, PDE4C, TSPAN7, MATK, GALNT9, RASL10B, CTU2, TRPC6
Column: elife-70779-fig8-data2.xlsx-Raw_enrichment_results-Unnamed_517
Caption: of the adjusted p-value of each term. See also Figure 8—source data 1 and **Figure 8—source data 2**  Enrichment results of the genes in the consensus module (colored ‘turquoise’)

Genes (300): ZNF726, PACSIN2, KPNA2, HS3ST3B1, DYRK1B, PRKCG, SAFB, MMP21, XYLT2, RGS9, MEAK7, CRHR1, LYSMD4, CYP26A1, BORCS5, TMEM184B, TPM1, USP22, MSANTD4, SYN1, TJP3, NXPH3, RNF113A, DPH1, FOXRED2, YEATS4, NNAT, LASP1, SLC35F2, SLC5A3, ZNF174, PRMT7, ANKRD54, CYTH2, ENO2, SLC27A2, NAGPA, GRIK5, KDM8, RITA1, SNN, ANO5, CCR10, CACNG8, CERS3, AMN, GALNT18, NAPB, ATCAY, SLC9A7, WDR45, NOTUM, RASL10A, APMAP, CAPN12, ANKRD29, DDX6, CHAMP1, FGF22, PGAM5, RMC1, CDH2, TMEM179, GNS, SMIM10L2B, ALKBH5, WAC, LPCAT4, MAFG, LBHD2, NETO2, MAPK8IP3, CDHR1, ZNF839, ZNF526, XK, SPTY2D1, MED16, MSL3, DRG2, MAST3, SRRM4, DDA1, UROS, BRSK2, HDIP1, RPUSD2, SLC7A4, YBX2, B4GAT1, GART, LHB, FAIM2, HEMK2, ALDOB, TSHZ3, NETO1, BICD1, GNAS, HACD1, GDE1, USP47, DDX55, KRT8, PNPLA3, ZNF541, CRABP1, CSRNP2, TIPE1, B3GALT5, PPP2R5B, FASN, CDIN1, CEP126, GAL, SPINDOC, KITLG, ZNF649, SLC8A2, KCTD2, WNT8B, KLHL10, IKBKG, GAL3ST3, CDR2, SHOC2, DNM1L, CAMSAP3, NUP50, FAM117A, ARSG, ACTR5, GPR173, FKRP, ZNF551, TRIB3, RDH11, RAB15, TUNAR, NALCN, RPA1, HLCS, AMFR, DESI1, SIAH3, TMEM229B, CDKN1B, PARP2, BEX1, MOV10L1, CHUK, KCTD14, KLF5, AP2A1, RPAP1, SLC22A17, AS3MT, TMEM132A, RHOV, ZNF658, SYT15B, NDRG3, DACT1, SORL1, CBX7, KCNH6, TRIM3, NECAB2, SPTB, ZNF48, RAD23A, NUDT10, FAM219B, CBARP, ZNF546, EIF4G2, RBP5, H2AJ, THY1, SHROOM2, COX11, CDT1, CIPC, TMEM59L, PPIP5K1, GGNBP2, WDR25, MPPE1, PDK3, SULT1A2, SETX, SLC6A15, ZNF563, PACS1, HAPSTR1, RGS6, PGBDF, ZFR2, CACNB1, PIF1, SMG8, PNMA3, CACNA1C, ARMCX1, PAK3, NPIPB12, RAB35, ANKRD26, SLC9A5, RPP25, SLC25A23, KIF23, MEIOC, USP35, ATP1A3, BMAL2, MAP2K5, GSPT2, LOC122526780, IFT38, CX3CL1, CRB3, RTL9, LYSMD2, CALCA, MOCOS, HAP1, GH1, EFL1, ZNF667, TM6SF2, SMARCD1, GRIN2A, NUDT11, IFFO1, FGF14, VAT1L, POLE, DDRGK1, BRD3OS, ULK3, NUDT4, CLTC, FDXACB1, SFXN3, EIF3C, ATF5, ATP8A2, ZNF91, PSD, ANKRD52, FBXW5, RANGRF, GIT2, GLG1, TEF, TRIM9, KLHL13, FLYWCH1, MISP, RNF157, MAP1A, HOMER2, GRIN2B, POLR2E, ZFP28, PDE2A, CCDC120, CCDC92, GPRASP1, RTN4R, OSBP2, DPF1, ZNF213, DNAL4, EEF2, SYNGR4, MBNL2, BCL7A, PPP1R12C, SPATS2, EEF2K, GPRASP3, DOK5, UPF2, NEDD4L, ZNF653, FOXRED1, SEPTIN3, NUAK1, PLCB4, SCG5, ADISSP, RTL6, MNT, DHRS13, NLRC3, MAPK3, SLX4, ENDOV
Column: elife-70779-fig8-data2.xlsx-Raw_enrichment_results-Unnamed_518
Caption: of the adjusted p-value of each term. See also Figure 8—source data 1 and **Figure 8—source data 2**  Enrichment results of the genes in the consensus module (colored ‘turquoise’)

Genes (294): SACK1D, GRIK4, CYTH2, KRT18, RPRML, ZNF778, FAM234B, POLR3B, MAGED4B, FANCF, CDC25B, DNAAF9, CHRNA3, TSC1, CNTNAP1, ATCAY, PANX2, DESI1, ZNF780B, UPK2, ACVR1B, KITLG, GSG1L, SCN4A, FBXL19, MAN1B1, CACNB2, KLC2, SMIM10L2A, RAD51, KCNC3, PGAP4, ZNF286A, TIRAP, GABPB1, ALKBH5, LRRC36, ZFP28, KBTBD3, SEC61A2, WDR5, MEI1, VPS18, MLLT1, SF3B2, EFNA2, PLBD2, POLR3E, DUOX2, POU6F1, INSC, DUSP14, RAB3A, CERS3, NGB, WBP11, ZNRF1, GSKIP, PGAP6, CHRM5, CACNG5, GJD2, AP1B1, NDEL1, USP10, KCNMB4, DBP, PTRH2, CPEB1, PPP6R1, LRRC57, CCDC47, ZSCAN1, TINCR, AFG3L2, DOP1B, NETO2, DLK1, GTPBP3, NUP50, DKK3, RDH12, MRPL42, CNIH2, NEURL4, PGAM5, CRTAM, TENM4, MAPK6, TTLL12, DHPS, MAZ, MEIS2, CLCN5, ACLY, RDH11, ASB7, NOS2, SULT1A1, GGNBP2, KCNJ4, SEZ6, DKC1, FAM219B, SCAMP5, CDCA5, NPTX1, ADAM12, ATF7IP2, THUMPD1, BIRC2, GSK3A, ANKLE2, CRB3, CREBL2, SLC37A1, CAMKK1, NUDT4, CYGB, ASIC1, ARHGEF17, SLC16A8, HIF1AN, CWF19L1, C19orf12, TRAF3, KLHL33, TEX30, MAPK8, PTGR3, PKP2, ZNF66, GALNT18, TTLL1, ALG1, NPTXR, CACNB1, SLC38A8, LIN7B, FAM209B, CA12, ZSWIM9, SLC29A2, SUCLA2, MBOAT7, RRP7A, TMEM255A, MOB2, ARMCX3, ZBTB7A, INSYN2A, KREMEN2, ASGR1, BCO2, ADRA2A, PAK5, OR1F1, TRAP1, TESMIN, ITGA3, WDR45, TNFSF9, FTSJ1, ARFIP2, IQSEC2, NALF1, ANKRD29, RTN4RL1, ZNF574, GNG2, GRIN2A, EIF2S1, ENTPD6, R3HDM4, RAC3, PAK3, HS3ST2, ZNF470, GRP, CIT, YPEL2, NPAS1, RTL6, KLHL26, LETMD1, ITFG1, IGSF22, B3GNT4, PSMC4, UBE2L3, ZNF675, TSPAN7, STAC2, CDK16, DNM1L, AP1G2, CLEC4G, CUL2, PIANP, SMPD3, PALM, FADS6, VSTM2L, HNRNPL, LBHD2, NMRK2, CD6, FRMPD4, THRSP, DEDD2, UROS, DAAM1, LANCL3, CIAPIN1, SSTR2, ZNF597, PLPPR3, CABYR, EIF5, PNMA6A, CEP170B, MMD, RBP4, ZCCHC12, SLX4, APC2, NUP93, UCHL3, ECSIT, RAP2A, CLSTN3, LRIT2, GRIK1, FAHD1, BOLA2, KLHL42, ANKRD27, KCTD17, GPRASP2, HCCS, PPP2R1A, FKBP4, SIRT4, FHOD3, MIEF2, ZCCHC18, ZNG1C, EDN3, CDK8, SYNGR1, CIC, FOXK2, PDCD7, KCNH3, TBC1D30, NNAT, SLC5A3, TXNDC11, CSNK2A1, BTBD1, PPIP5K1, DDX10, MARK2, EIF4ENIF1, KAZALD1, DYRK1A, GSPT2, NLRC3, SGSM2, SKOR1, RAB15, CENPN, MASTL, EPN3, ATP2A2, DCAF4, RBP5, H2AJ, EEF2, FBXL15, LRRC49, USP47, ZNF48, HEXIM1, WDR44, SPINT2, GGA3, B4GALT6, SCARF2, SIRAL2, PARP2, CNNM2, NACC1, CS
Column: elife-70779-fig8-data2.xlsx-Raw_enrichment_results-Unnamed_519
Caption: of the adjusted p-value of each term. See also Figure 8—source data 1 and **Figure 8—source data 2**  Enrichment results of the genes in the consensus module (colored ‘turquoise’)

Genes (292): NUP50, SCARB1, TMPRSS6, SACK1G, USP11, PANK2, PHKB, PTPRE, DOP1B, PRR36, LMTK3, FBXO22, FAM168A, SNCG, USP31, ITFG1, ZNF470, PWWP3A, THAP10, ACTR5, LGI1, EVPL, CDIN1, SLC9A6, TRAP1, PDGFD, ATP6V0A1, ZNF41, TTI1, INA, FGD1, VMA12, ERCC6, PTHLH, FBXL20, GTSE1, BMP4, ALG8, AFG2B, VSTM2B, TMED8, SULT4A1, NEUROD2, IGHMBP2, YBX2, ATP2B3, PACSIN2, TRMT61A, HUNK, JHY, PGRMC1, MICAL2, PKMYT1, ATP2A3, MPHOSPH8, CNIH2, ARL2BP, CACNG4, LRRC4B, HSDL1, CD163L1, TTC19, CDC123, MAP1S, NCR3LG1, TNFRSF11A, TNK1, TAMALIN, ZFYVE1, EEF2, PIP4P1, ZNF441, RINL, SGSM2, KCTD1, HYOU1, SPRYD4, WIF1, TBC1D3L, DUSP8, TBCEL, WNT8B, CSRNP2, ZNF521, BRCC3, RPP25, MYH10, TGFBR3L, CACNA1G, ZSCAN18, ARG2, PPM1F, KISS1R, YARS2, CSNK2A3, PORCN, VPS33A, AHNAK2, APC2, MNT, GARIN5A, DRD2, SLC4A8, ADAM12, DHRS11, CHP2, RGS9, VWCE, SBK1, VAT1L, ADAMTS13, ZNF263, NTN4, FAAP24, CCNY, ZNF780B, RAB37, DCLRE1A, RAB18, BTRC, PLK5, NUDT11, CA11, SVIP, ZWILCH, ANKLE2, AASDHPPT, GPHN, PRRT2, LILRB5, SLX4, PRDM15, ZFP90, IPO5, ITFG2, MGAT3, GSG1, METTL22, IER2, TVP23A, ASXL3, CRTC1, MISP, CEP76, NUDT15, SLC12A6, CHAC1, DEDD2, COL5A1, WASF3, PTMS, TM6SF1, HTR2C, DCAF12L2, GCHFR, DNAL4, PRPS2, TOP1, HERC1, FAM156A, PIP5K1B, ZNF385C, SLC35G1, BEX1, GRIN1, ZNF681, NEFH, TM2D3, MEIOB, PTPN5, C19orf73, MAGED4B, MAZ, GATC, RIC8B, SLC2A14, EFNB2, NOG, PRR14L, DKK3, DENND6B, DLG2, MCAT, DYNLT3, DMXL2, MRPL42, HSP90AA1, BICDL1, CPNE7, PI4KA, KCNJ4, WDR4, SKIDA1, PAFAH1B3, CDKN1B, FBXW9, CFAP119, PPP1R9B, ANKRD24, FAIM2, PTPRO, RADX, LMO7, EFNA2, BEX5, MXRA7, TVP23B, EIF3C, ZBTB7A, PDK2, JPH4, ARMC7, KIF21A, FASN, SMARCD1, POLR2C, AMN, LIG4, MSL3, CCNE1, EIF5, RCOR2, STX1B, APPBP2, CMIP, TUBB4A, JKAMP, RNF20, BBC3, NPAS4, CHAF1B, B4GAT1, RASGRF1, TIMM10B, GIT1, PPP1R3F, ATF7IP2, LSM14B, TBCD, GH1, VRK1, CRYM, HSD11B2, ATRN, SEMA4G, TTC9B, CIC, VPS51, SREBF2, HAUS2, SLC29A2, KIRREL3, RNF128, PDE4C, IGFBP6, RAB40C, TMEM143, PTPRR, ZC3H7A, NUDT4, SPRED1, BCL2L10, RAB22A, CBX6, SRXN1, CELF4, C10orf95, ZNF610, ZNF835, RPTOR, WBP11, HOMER2, C11orf87, GALR1, SPRED3, INSYN2A, CLTC, PYGB, CDR2, PTGES3L, LONP1, ADCY9, ACTN1, HEXIM2, WDR76, PSPN, KIAA0513, KPNB1, IL11, ANKEF1, ANAPC7, SPRING1
Column: elife-70779-fig8-data2.xlsx-Raw_enrichment_results-Unnamed_520
Caption: of the adjusted p-value of each term. See also Figure 8—source data 1 and **Figure 8—source data 2**  Enrichment results of the genes in the consensus module (colored ‘turquoise’)

Genes (295): MAGEC3, KCTD1, TLL2, CABP7, PEAK1, CSRNP2, DOK4, USP35, PDXP, RAP1GAP2, SYNGR3, KLHL13, B4GAT1, TNK1, ADAD2, BCAS3, SC5D, SEPTIN6, FBXO27, SUPT16H, TRMT61A, TMSB15A, GNAS, ZNF215, FMNL1, SHISAL1, YWHAH, EARS2, CCDC91, ZNF329, HRK, GUCY1A2, TCEAL1, SLC39A9, CSNK1D, SLC2A6, SEH1L, SNAP25, RDH11, MIEF1, FAABTP, RIOX1, SAMD14, JOSD1, TPX2, MLLT1, XYLT2, DGKE, ZNF69, KCNG2, NUDT10, TTLL1, TRUB1, TM9SF2, EEF2K, PRKCB, LRRC4B, MCOLN1, SIM2, SLC37A1, B9D1, PHKB, KPNA2, BTBD1, SHD, TMEM266, ABTB3, HSPA8, RACGAP1, KRTAP5-1, TSPYL2, CACNG5, SYNJ1, JMJD6, POLR2E, SMARCA1, RNF208, CAMK1D, LYSMD2, PPP6R2, CA4, MYG1, TSHZ3, TBC1D25, SHANK1, CDYL2, TBC1D22A, TBC1D8B, PPFIA3, ZBTB7A, AMDHD1, GPR12, SCRT2, ZNF839, SLC2A3, TPCN2, UBE2S, LBHD2, GPR162, NOL4, LRP3, JAG2, RSL1D1, LONP2, SLC35G1, ZSWIM4, BOLA2, SAMD15, PKNOX1, USP11, SACK1G, PSPC1, CDH13, TTC9B, PRR19, CSNK1G1, TMSB4Y, BAIAP2, SLC30A4, GRIA4, PGAP3, ATP6V0D1, POU6F1, PPP1R16B, PTPRE, OLFM1, GLS2, USP47, MRM1, ZSCAN2, FBXO22, CDIPT, ZDHHC13, CDH2, CDH3, UNC119B, SPNS2, PEG3, CORO6, PIK3R2, PDZD7, NR4A1, BMAL1, TRIM69, DPCD, TSLIG3B, KIF3B, RAB35, LCTL, COMMD3, DHDH, RHOV, CAPN12, PKP2, ARHGDIG, AKAIN1, SPATA2L, FTSJ1, PAFAH1B3, MEIS2, GPN3, TMEM62, ATP6V0A1, ANKRD24, SNAP29, SIRAL2, IRS2, MEIS3, TIGD7, RIT2, SLC29A2, CORO7, COASY, KIF23, PLEKHA5, UPF3B, ZNF668, SLC2A13, MRPL42, PDCD11, GJD2, PLPPR3, CHP1, FNDC3A, SYN1, FBXL19, CCDC144A, FADS6, ADRA1D, ZNF526, KLF16, DENR, TRAP1, KCNJ11, GRIN3A, LENG9, PTPRT, PRDM10, PWWP3A, APC2, RUNDC1, BCL11B, FAM234B, HLCS, ACVR1B, SCN4A, ZNF280B, GSE1, KLLN, TVP23A, RAB6A, TTLL12, ZNHIT2, NTN4, RERG, HS3ST2, BRI3BP, SLC25A23, CLEC16A, CDKN3, SPHK2, CHAC1, WDR24, SNAPC2, ANKRD34C, GNB5, YEATS4, SMIM17, PABIR1, PELI3, USP27X, SENP8, EBF3, SLC35G6, SLC68A1, ZW10, ARHGAP20, NRIP2, ZNF528, GALR2, ZNF248, GSG1, CARMIL3, JPT1, GRIN2B, USP51, CERK, ZNF213, EIF2S1, CCDC34, TBKBP1, SLC2A14, C19orf12, SULT1A2, RCVRN, CA10, DPAGT1, RTBDN, BORCS8, SS18L1, ZNF726, HIF1AN, GPR173, PLK5, OTUB1, PRPS2, GPR179, NPTXR, ADISSP, EPS8L1, HAPSTR1, TMEM59L, CBX7, ELAVL1, OGDHL, ACTR5, INSYN2A, CCNP, RBBP7, MAGED4B, SYNGR4, SCEL, TNFRSF13C, ADCY9, PNCK, NALF1, GALNT16, RTN1, SYTL2, MNT, BAG5, CX3CL1, LRRC10B, CDH7, WAC
Column: elife-70779-fig8-data2.xlsx-Raw_enrichment_results-Unnamed_521
Caption: of the adjusted p-value of each term. See also Figure 8—source data 1 and **Figure 8—source data 2**  Enrichment results of the genes in the consensus module (colored ‘turquoise’)

Genes (295): APBA1, SBF1, EDN3, CACNA1G, P3H3, SOCS7, GGA3, XPNPEP2, ST8SIA1, CTSD, LRRK2, CDH2, TANGO6, GPRASP1, RAP1GAP2, SIK2, ALKBH8, SLC29A2, MSANTD4, RAB40B, PEAK1, CALHM1, ARK2N, SEMA4G, UPF3B, CACNG4, AAGAB, DCAF11, CIC, PSPN, MEAK7, AIRE, P2RX6, OBI1, SSTR2, DOK6, GAREM1, KIF21A, MPPED1, ARG2, ZBTB45, MFSD11, GCAT, PIGS, SLC66A2, H4C16, KCNA4, SIRAL2, GRIN2B, RIC3, AP1S2, MLX, CYP46A1, BTBD10, NPTXR, AKAP1, SORD, NTHL1, PALM3, DBP, ZNF174, SLC35G6, EIF5, WDR4, TOX2, VAT1, SKA3, PANK1, PCSK1N, KCNMB4, ZNF263, TRAF3, CCDC3, FSD1, ACOT4, SULT1A1, DUSP14, TOM1, AHSA1, NALCN, MAST1, TDRD12, PPP1R9B, POLR2A, PRSS8, DENND6B, HOMER3, STX1B, ME3, NELL1, FBXW8, SLC39A9, POLR2C, CSNK1G2, CCDC62, TENM4, RMI2, ELAVL1, KLK7, CCNDBP1, ANO1, C19orf12, RNF112, RNF113A, MED16, AMDHD1, C16orf95, STIP1, NUDT11, PVALEF, USP12, TM6SF1, FHOD3, TM9SF4, SLC38A6, LTBP4, PEG3, MAP2K4, FGD1, GP6, ELK3, ANKRD24, C20orf203, CDIP1, SP6, CCDC106, NKRF, ADCY9, NECAB2, SYT7, ZNF25, CLCN5, RAB2B, CLMP, LRRC49, SIRT4, GSPT1, SFXN3, APPBP2, PARP6, PTGES3, ELK1, ALPK3, ZSWIM9, NPAS4, MGAT3, SULT1A4, IDH3A, ARMC7, TMTC1, GNAZ, GPI, SEZ6L2, PIF1, PGAP6, CAMSAP3, RHNO1, NTN4, FANCA, SLC23A2, ACTR1A, MACROD2, ASIC1, FOXJ2, P2RX5, TLL2, ZXDB, MEGF8, RTF1, HSFX1, CERK, CADM1, TSC22D3, CHAC1, REPS2, TOM1L1, BAG5, VSIG10L, SPPL3, DHPS, CENPN, SLC2A3, CACNG3, HRH3, PTPRE, TMED3, MMP15, HNRNPL, NCAN, FAM156A, ATRNL1, CDR2, APLP2, CBARP, SACK1D, PPP1R12C, WDR13, SEPTIN3, CDC25B, ADSL, C2CD2L, MEIS2, RNMT, LRRC37A3, PTPRO, PTPRT, FGF8, N4BP1, MAGED2, DNAJC28, ALOX15, AACS, TIMM50, CLEC16A, LIG4, PLK5, SLC8A3, TAMALIN, MYO5A, CYTH2, GRIN2A, ZNF28, CARMIL2, PPME1, FOXK2, PRR19, REXO1, DKK3, SLC47A1, SOHLH1, RSPO4, LEO1, TCF20, TM9SF3, LONP2, PTF1A, PPP1R13B, RDH12, CYSRT1, SLC6A4, ADAMTS10, SEC14L4, GCH1, ZNF749, MCAT, SLC17A7, TSPYL2, ARHGEF7, ADAMTSL2, KRT8, SHD, POU6F1, USP31, PLD6, EBF3, KPNA3, CUL2, SMC2, PRDM4, TCERG1L, RASGRP1, HLCS, TBC1D22A, SCN8A, DPP3, SORL1, PSMD3, UBFD1, RNF157, FBXL16, DYRK1A, ACSL4, SPRED1, METTL2A, NUDT14, COASY, ABCC8, PARG, TRHDE, RAB9B, LIN7B, FAM216A, CALCOCO1, TSHZ3, CBX7, CAPN1, COPS2, CCNP, CRB3, CORO7, EPB41L3, MAP3K14, GDI1, RBM23, SSBP4
Column: elife-70779-fig8-data2.xlsx-Raw_enrichment_results-Unnamed_522
Caption: of the adjusted p-value of each term. See also Figure 8—source data 1 and **Figure 8—source data 2**  Enrichment results of the genes in the consensus module (colored ‘turquoise’)

Genes (300): CFAP410, SLC25A41, PKNOX1, MEGF8, JSRP1, ADGRL1, TRHDE, SLC5A3, TMEM145, SLIT1, EIF2AK4, ZSCAN2, TTLL12, GRB2, SEC14L6, PELI3, INSC, TUBB4A, IGSF5, MAPK6, RMI2, NDFIP2, PLEKHA5, ALDOC, RAB37, SMARCD1, SHD, CCNE1, TESC, GFRA1, HS3ST2, KBTBD3, JPH3, IQSEC2, CBLN1, EBF3, PIGQ, ZKSCAN2, ARPP19, ELK3, CBX6, LMTK3, SHANK3, GPRASP2, NPAS4, MBTPS1, GDAP1L1, PARP11, ZNF562, KLF16, CDK17, KCNIP2, FAAP24, ABCG4, CA10, DLEU7, CACNA1H, MGRN1, AMDHD1, SLC7A4, PCSK1N, PPP1R1A, HAS3, SLC4A8, GID8, REXO1, EFNA2, MLX, C2CD5, SGCG, LRRC37B, RRP7A, ZNF317, GTSE1, XYLT2, ARK2C, RNF113A, PCP4, NIPSNAP3B, MTFMT, ZNF668, EPOP, RTTN, FGF9, ABCD2, CDIP1, ALKBH1, TMEM74B, RAPGEFL1, ABCB9, MAGED4B, IL11, HLF, EPN1, PAFAH1B3, FGD1, PKD1, PRPSAP1, PPP2R2D, GLTPD2, KLK10, B4GALT6, ASXL3, SLC25A42, TOX4, DUOX2, ZNF630, NUMBL, KCTD13, RETREG3, ANKRD54, RTF1, DUSP3, RDH11, PNMA1, SENP3, EML1, PIM2, FAM156A, P4HA3, RAB11FIP3, POLR2A, PAK3, ZNF33A, EIF3C, FAM163B, PNPO, TOP1, SFXN2, ARK2N, MPND, MINAR1, ARHGAP44, IRS2, TCF25, UBXN6, ADAMTS8, SNN, CTSF, USP22, MAP2K5, DNAJA4, ST13, SLC47A1, DCTN5, WASHC2A, SYAP1, ELL, SHISA9, TMEM132B, IDH3A, TBC1D8B, PRIM1, MED9, PRRG3, TIGD3, TRIM72, UBASH3B, COPB1, CORO7, CDH13, PARD6A, TRMT6, SLN, PGS1, FLRT3, R3HDM4, PPP1R13B, TMEM200C, DNAJC24, UBL4A, EID2B, GATC, CA11, AMN, BCR, BTBD6, MAZ, ACVR1B, TUBB4B, TEKT5, RDH13, CACNG5, ANKRD27, CHORDC1, NEURL1, PLD3, JPT1, PDCD2L, KRTAP5-7, FDXACB1, GNB3, DENND5B, TEX29, CRHR1, CAMKK1, TMEM179, H2AJ, C19orf73, CACNG1, TIGD7, HEATR3, THNSL1, MAP1A, TBCD, ESCO1, ARHGDIA, TLK2, PPP2R1A, PHLDA2, DOK4, FOXJ2, UBQLN2, H4C16, EPX, KIF3B, MIEF1, ZNF248, ZNF549, GINS3, KRT18, TCF20, MAMDC2, LSM14B, WSCD2, BMAL1, SLC25A14, NALF2, IPO4, HAPLN4, KIF20B, FBXO27, RASL11A, FGF14, EARS2, MGAT3, FSIP1, PLEKHD1, NR4A1, ADAM21, TRPC5, PPP1R3E, IFT38, CAMSAP1, DAGLA, SRSF6, FSD1, KCNK4, ZBTB25, MSL1, NHS, WDHD1, ANO5, PDZD7, CNTN1, RBFA, OSBPL8, ZNF468, OPTN, PNPLA3, ANKRD42, SCAF1, TNPO2, ZDHHC24, FAM90A1, PORCN, OR2C1, GPR176, C12orf43, GALK2, ACTN1, NTRK3, AP5S1, ARIH1, SCN3B, TBC1D3L, KCNC1, THAP10, NRSN2, LMO1, TMEM143, PPTC7, TMEM255A, RAB40B, TAFA5, BCAS3, TCERG1L, KAZALD1, ITPKA, ZNF749, PHLDB3, TM9SF3, DNMT3B, RASD2, P2RX5, USP10, CLEC4G, ZPR1, FARSA, TRMT61A
Column: elife-70779-fig8-data2.xlsx-Raw_enrichment_results-Unnamed_523
Caption: of the adjusted p-value of each term. See also Figure 8—source data 1 and **Figure 8—source data 2**  Enrichment results of the genes in the consensus module (colored ‘turquoise’)

Genes (297): SPMIP5, CABP1, RNF24, KCND1, PRDM15, CRIP2, REXO1, PSMD12, PDXK, AKAP8, SERGEF, KPNA2, AMN1, KIAA0513, BORCS8, NRXN3, QTGAL, CALR, STN1, CHRNA5, RNASEH2B, ADAM20, MIEF1, RCN1, CANT1, CARS1, MAGED2, KISS1R, FRAT1, STAC2, CHAF1B, CYGB, PGM2L1, ST8SIA1, CHTF8, LRRC37A, TMEM132C, FTSJ1, FXYD2, ITPKA, ZNF410, SLC22A17, BBS4, FAAP24, TMEM250, ZNF25, FAM222B, NECAB2, SLITRK5, KCNC2, MPP3, SLC16A8, NOS1, CCND2, USP31, SGCG, PIGQ, SLC2A13, SULT4A1, ZNF592, FLT3, ZNF174, MC1R, SHF, TBC1D22A, ZXDB, SPIN2B, RETREG3, SFXN3, FSD1, SNN, DHDH, RAB40C, TVP23A, GALR2, VSTM5, SYT1, PACSIN2, LRFN1, PNMA3, RAPGEFL1, DPP3, AP2A1, GPATCH1, KRT8, PPP1R12C, ADORA2A, ALG12, WBP11, SULT2B1, PDCD7, MCOLN1, CAMKK1, TTPAL, CBLN2, RTBDN, CALCA, RPGRIP1L, CYB561, PRSS8, BTBD10, CACNG2, SCYL1, GPR179, DOC2A, DLG2, TSC22D3, ELK3, USP5, TAMALIN, TSPYL2, SLIT1, LRP3, ESYT1, APAF1, DNAJA4, DET1, FADS6, HTR2C, L3MBTL1, NOL4, GMPR2, PRRT2, IGLON5, C11orf58, NSMF, DNAJA3, MINK1, EPN3, BMP2, HIPK4, SLC35D4, CMAS, ZNF582, SOX1, GFOD2, CBX7, PTPRM, C17orf75, TRPC5, KCNJ12, STRC, BRD3OS, ADNP2, CCDC177, KCNQ2, JHY, REX1BD, KRTAP5-8, C1GALT1C1, M6PR, TRIM37, TOX3, PIM2, SLX4, ZNF814, SLC35E4, HTR7, MYZAP, CRABP1, RAI1, PRR19, DLG3, SNPH, CMTM4, ZNF575, BCAT1, C11orf87, UBE2I, PITPNM2, WARS1, HSDL1, BTRC, NECAB3, SS18L1, ARHGEF7, SPTB, ARMH3, NFE2L1, OPCML, RNF26, KLF9, CCDC87, GLYR1, METTL2A, TRO, CDK17, SNAPC2, MGRN1, MAFG, RAI2, FAM156A, SDR9C7, CRB3, DNMT3B, UBXN6, LTK, GAREM1, MAPK1, SHFL, PKNOX2, EVPL, UBE2S, EGLN2, GPRASP3, RTL6, LBHD2, TAL2, TDRD9, SYNGR4, GPR158, TRPM2, DAAM1, ACR, BCL2L10, PTPRT, ZNF30, ZNF845, KCNAB3, PPP2R2D, AKAP10, STK26, ZC3H7A, TEX30, PELI3, CHP2, CATSPERZ, BCO2, ASAH2B, HS3ST4, AS3MT, ZNF549, MRTFA, TM6SF2, CUX2, SPRYD3, ARNT2, CPAP, GALNT16, CSNK1G2, MMD, CNFN, WIPF2, DKC1, DPYSL4, ATP2A3, PPHLN1, CEP170B, AASDHPPT, FANCF, TRIM66, UBFD1, TOM1L1, DCAF12L2, SCML2, BUB1B, WDR13, BOLA2, RBBP9, KATNB1, CAMKK2, BAG5, NECAP1, EIF2AK4, ZNF33B, TBCD, GPR176, SEMA6B, RANGAP1, TRIB3, LETMD1, RDH12, SLC5A2, KLF16, ACVR1B, MRTFB, SENP3, TMPRSS9, PRKCG, KLHDC4, ZNF286A, HDHD2, SLC17A7, HSPA14, RAB26, XIAP, DYRK1B, SART3, OR7D2, ZSCAN29, FUT1, SLC27A2, ARK2C, FEN1, TUBG1, NR2E3, PRMT5
Column: elife-70779-fig8-data2.xlsx-Raw_enrichment_results-Unnamed_524
Caption: of the adjusted p-value of each term. See also Figure 8—source data 1 and **Figure 8—source data 2**  Enrichment results of the genes in the consensus module (colored ‘turquoise’)

Genes (295): LIN7B, MPND, NLK, MCHR1, IGFBP6, DPP3, TEDC1, RAD23B, PTPRO, TRO, NOTUM, CDK5R1, CENPV, FAM90A1, CTIF, GPR83, ZNF667, STT3A, SLC38A8, CDH24, OTUD5, PNPLA5, CNNM2, TIGAR, GLYR1, ADAMTS10, INSC, MAST1, SPPL3, ALDH1A2, SPTBN4, KAZALD1, FXYD6, LAMP5, TSPYL2, RPAP1, BECN1, ATP1A3, MAP1LC3A, MPP2, EEF1A2, WDR5, GSE1, RAB40C, PLCXD1, POLR2E, CA7, WDR24, HSPA8, GABARAPL1, BICD1, TGM1, PIM2, ESRRA, BRAP, SAFB, TAC3, ZNF597, CSNK2A1, FLOT2, FXR2, ZNF329, TFE3, ZNF559-ZNF177, HS6ST2, LHB, KCNC3, CHRNA3, KLHL26, CSTF2T, SOX1, NCAN, SYT5, AKAP1, ANKS1B, EDC4, PPP1R13B, ADAD2, EIF2AK4, SYTL2, GLCE, RTL5, NCR3LG1, NECAB3, PRMT1, SACS, PRKCB, KRAS, KIF11, PHLDB3, POLD3, NR4A1, LTK, TUBG1, TLCD3B, ATP2A3, USP22, CASKIN1, SERINC3, NLRC3, BAIAP3, CDIPT, TUBGCP4, BAIAP2L2, EPS15L1, SUMO3, RNF157, ARHGEF17, WDR4, ZNF33A, SIK2, GALR2, CACNA1G, SOCS7, ASPG, SIRPA, RASGRF1, STK32C, SLC39A6, TOX2, FRAT2, NSF, SVIP, GAD2, SENP8, ST8SIA5, WIPF2, UTP4, GPI, PRNP, ARSG, QTGAL, ANGPTL6, SPIN3, USP2, CEMIP, MEGF8, ZFY, FTO, ENO2, DCTN5, GUCY1A2, UNC13C, SLC8A3, FRAT1, ZDHHC24, CDIP1, UBE2Z, DRD2, XIAP, SIM2, ZNF780A, PANX2, XRCC1, SYT1, YJEFN3, DISP2, TRAP1, PNMA6A, ZSCAN1, FBXL20, CCDC106, GPX2, WDR25, ST8SIA1, SLC37A1, C2CD4C, PARN, ACTN1, EARS2, EFNB2, GPATCH1, PUS7L, SRSF6, SYNGR1, WDR88, OCRL, ACE, TCP11L1, SEL1L, METTL22, ARHGEF9, NUP50, KRT18, DMXL2, COPB1, ZC3H7B, NMT2, DPYSL4, TOP6BL, POU6F1, VPS26B, CDC6, INTS6, HLF, TMEM132D, GATD3, ALPK3, HES7, NRIP3, SGSM1, ASMTL, NAPB, HPS6, GNG7, TOM1L2, TLK2, ATP8A2, JKAMP, EIF5, LRRK2, CBX8, ZFP3, JAG2, RAD23A, DCAF12L2, NETO1, FXYD7, MOV10L1, ELFN2, MESP1, CDKL5, CACNG8, AP1G2, EPB41L3, KCTD2, CRABP1, TAFA5, CORO1C, C2CD5, CYTH2, SLC30A4, ANKRD29, BMS1, HTR2C, INCENP, RAB12, CTU2, LCTL, SPTBN2, TTLL1, SELENOV, CLEC16A, PPM1F, SEMA6B, RNF34, GLT1D1, MXRA7, ACSL4, TUBB3, CAMSAP3, BTBD2, KLF16, DCT, TAMALIN, USB1, APAF1, F7, SORD, PPP2R1A, TTC9, HSPA12A, SLK, KLHL13, GSG1L, RPGRIP1L, DDX55, PNPLA7, MTUS2, DPCD, SNX32, TCEAL1, RSL1D1, TXNDC11, DHX40, LDHC, PRSS36, RUSF1, GID8, CSNK1G2, STIM1, SEC16A, RERG, TNFSF9, HCN4, INPP5J, ASXL3, LIN7A, IQSEC2, DBP, RNF41, UBE2G1, ZFAND5, RFC5, FAM161B
Column: elife-70779-fig8-data2.xlsx-Raw_enrichment_results-Unnamed_525
Caption: of the adjusted p-value of each term. See also Figure 8—source data 1 and **Figure 8—source data 2**  Enrichment results of the genes in the consensus module (colored ‘turquoise’)

Genes (299): KCNJ11, UBE2G1, CALCOCO1, TMED3, COQ6, TM6SF2, TP53BP1, ESRP2, ZC3H7A, NXPH3, GTSE1, GSTO2, SLC23A2, IPO7, ADCY9, GDPGP1, IFT38, DHRS2, ZNF223, UBE3B, SPNS2, DYM, ASMT, CAMSAP3, TMOD2, RPS6KA4, ANKS1B, ZMYND19, TTC39C, MBTPS1, BECN1, UBFD1, KCNH6, MMP15, UNKL, NTRK3, M6PR, ZNF562, ADCYAP1, NALF1, BLTP3B, CPT1C, SESN3, MGAT3, EEF1A2, GID4, TOP6BL, PYDC1, KDM2B, NOP56, ZNF287, RBP5, TINCR, DNASE1L1, RAC3, ANKRD54, TM7SF3, KNSTRN, TMEM132E, PJA1, DBNDD1, CAMKK2, C9orf40, MAPK3, ANKRD26, HYLS1, TMEM186, ICAM5, ZCCHC12, DCAF12L2, WDR44, MINAR1, KRABD5, FBXL16, EPN1, PDXDC1, ANKRD52, TMEM117, ABITRAM, MEAK7, COL5A1, CCDC34, FDXACB1, BEGAIN, CSTF3, STK32C, TEF, PWWP2B, SBK1, THYN1, ATP7B, NIPA2, ZW10, CHRNA5, CSNK1G2, PAK5, PDZD8, MAPK8IP2, FGF8, GALNT16, MAP1LC3A, SH3KBP1, CLMP, ZNF33B, PARP6, NPTN, CDK8, WDR88, IRGQ, DIRAS1, KRT17, EFNB3, BTRC, STMN3, CES3, RMI2, RABGGTA, RNF157, FAM168A, EIF4ENIF1, CHRDL2, DCUN1D2, ME3, VAMP2, KCND1, COX11, PPP1R3F, GSPT1, CILP2, RPAP1, MAP3K10, G6PC3, ZNF317, FRAT2, BCAT1, MAPRE2, UBXN6, HCN2, FARSA, RRM1, TLN2, SUDS3, PTPRO, HOMER3, SSTR2, SPIN2B, PROSER3, ZDHHC24, PDHA1, FERRY3, RIMBP2, SPTY2D1, EPX, KCTD13, METTL22, SCRT2, STK26, PNPLA3, SLX9, PKNOX1, TMEM200C, JPT1, LIN7B, LMTK3, CBARP, SMIM17, GARIN5A, DZIP1, C19orf73, RHBDL1, SEZ6, INA, CEP170B, BAG5, RRP12, MBOAT7, DTX1, C11orf68, C15orf61, CACNG3, RET, NACC1, TFE3, CTSF, FGD1, DNM1L, NEUROD2, PPRC1, MAGEH1, DOC2A, CYB561, PDCD2L, MED6, AMER1, AMFR, TTLL12, DIPK1B, GRK3, PTRH2, MTCL1, COG1, INTS5, ZWINT, WDR4, FAM171A1, LTBP4, KRT8, NAB2, SLC7A1, PRPSAP1, HPRT1, RAB15, MLST8, RORA, ZNF526, CDT1, ZNF280B, PIP4K2B, JMJD6, SLX4, TMEM132D, TIPE1, HSD11B1L, SLC12A1, AP3D1, C16orf95, MMD, BORCS5, C2CD5, UTP14A, KCNK15, BAHD1, RPRML, EXOC6, TDRD9, EID2B, MED26, ZNF575, TMEM184B, C11orf58, TLNRD1, PLEKHA5, GDAP1L1, PPHLN1, CCDC92, PTGES3L, PPFIA2, HLCS, L3MBTL1, BUB1B, CLEC4G, PTGR3, SIPA1L1, CPAP, TERF2, NUDT14, WDR45, KLHL10, ZSCAN18, LIN7A, F7, AFG2B, SLC25A17, SPRYD3, TMEM97, THY1, CNFN, DCX, USP51, SYT12, ZNF610, PPP6R1, FTO, GGT7, ADAM20, SCN4B, SLC7A8, NOS2, AIRE, NUP88, BTBD2, PANX2, SIX4, FUT1, ENTPD6, GLYR1, KIF23, VPS39, CBX4, MOCOS, LRP3, CHP2, INSC, FIGNL2, FLRT2, ERVK3-1, CITED1, NR4A1, ALKBH8
Column: elife-70779-fig8-data2.xlsx-Raw_enrichment_results-Unnamed_526
Caption: of the adjusted p-value of each term. See also Figure 8—source data 1 and **Figure 8—source data 2**  Enrichment results of the genes in the consensus module (colored ‘turquoise’)

Paper: PMC9005191 (part 55 of 167)
